Source: Rummagene, which extracts columns of genes from supplementary tables. Genes are given as human symbols even where the study used another organism, and not in the table's order.

Genes (5): GTF2H5, GTF2H3, GTF2H4, GTF2H1, MNAT1
Column: fpsyg-11-564327.nxml--Intrinsic_motivation
Caption: Item-to-scale correlation was calculated to estimate the scale validity (**Table 2**)  Item-to-scale correlations of the six constructsItemTFB1TFB2TFB3TFB4TFB5Mean

Paper: PMC7843960
